Gene lists read by software from the paper's tables and supplementary files (Rummagene). Names were converted to human gene symbols, whatever the organism studied; row order is not kept.

Genes (12): ZNF512, CCDC9, SNX17, TMEM44, GCKR, IFT172, CUX1, SPATA31H1, FASTKD2, GPN1, ADAMTS14, ZNF333
Column: 41467_2021_26536_MOESM1_ESM.docx-6-GENE
Caption: baseline with incident T2D in the Malmö Diet and Cancer Cardiovascular Cohort (MDC-CC). Of 4**1**  Supplementary Information

Genes (11): GRIK2, GCKR, AXDND1, PALD1, RALY, IGFBP3, PRIM2, RTN4R, STAU2, ROBO2, DPP10
Column: 41467_2021_26536_MOESM1_ESM.docx-7-GENE
Caption: baseline with incident T2D in the Malmö Diet and Cancer Cardiovascular Cohort (MDC-CC). Of 4**1**  Supplementary Information

Paper: PMC8580990
